Source: Rummagene, which extracts columns of genes from supplementary tables. Genes are given as human symbols even where the study used another organism, and not in the table's order.

Genes (1877): A2M, A4GALT, AARS1, ABCA6, ABCA7, ABCB1, ABCD1, ABCG2, ABL2, ABLIM3, ABTB2, ACAP1, ACE, ACHE, ACOD1, ACOT13, ACOT9, ACSL1, ACSL4, ACSM5, ACTL10, ACVR2A, ADA, ADAM28, ADAMDEC1, ADAMTS14, ADAMTS6, ADAMTS7, ADAP2, ADAR, ADARB2, ADGRB1, ADGRE1, ADGRG6, ADM, ADM2, ADORA2A, ADORA3, ADPRH, ADPRM, AEN, AFG2A, AGRN, AGT, AGXT, AHNAK2, AHRR, AIDA, AIM2, AK4, AKAP12, AKAP3, AKAP7, AKAP8, AKT1S1, AKT3, ALAS1, ALCAM, ALDH1A1, ALDH1A2, ALDH1B1, ALDH1L2, ALDOB, ALX1, ALYREF, AMACR, AMOTL2, AMPD3, AMPH, AMZ1, ANGPTL1, ANGPTL6, ANK3, ANKEF1, ANKFY1, ANKRD1, ANKRD22, ANKRD33B, ANKRD66, ANKS1B, ANO5, ANOS1, ANP32B, ANXA10, ANXA2R, AOC2, AP1S3, APOBEC1, APOBEC3A, APOBEC3A_B, APOBEC3B, APOBEC3C, APOBEC3D, APOBEC3F, APOBEC3G, APOBEC3H, APOC2, APOD, APOE, APOF, APOL1, APOL2, APOL3, APOL4, APOL6, AQP9, ARG1, ARG2, ARHGAP25, ARHGAP27, ARHGAP31, ARHGEF26, ARHGEF3, ARID5A, ARL5B, ARMC9, ARMCX3, ARNT2, ARRDC3, ARSB, ASB2, ASCC3, ASCL2, ASIP, ASPA, ASPHD2, ATCAY, ATF3, ATF5, ATL1, ATL3, ATP10A, ATP10B, ATP10D, ATP13A3, ATP1B1, ATP6V0A1, ATP6V0D2, ATP7A, ATP8B4, AURKB, AXL, AZI2, B2M, B3GALT2, B3GALT4, B3GAT2, B3GNT5, B4GALT5, BAG1, BARD1, BATF, BATF2, BATF3, BAZ1A, BBS10, BBS12, BCAR3, BCAS4, BCL2L14, BCL3, BEST1, BEST4, BET1, BHLHE40, BIRC3, BLMH, BLNK, BLOC1S2, BLVRA, BLZF1, BMAL1, BMAL2, BNIP5, BRCA2, BRIP1, BRSK1, BST2, BTBD19, BTC, BTN3A1, BTN3A2, BTN3A3, BUB1, C11orf68, C12orf60, C14orf119, C17orf67, C18orf54, C19orf38, C1GALT1, C1QA, C1QB, C1QC, C1QTNF1, C1S, C1orf122, C1orf74, C2, C21orf91, C22orf42, C2orf42, C2orf66, C3, C3AR1, C4orf33, C5, C5orf34, C5orf58, C6orf62, CA13, CA2, CABLES1, CABP4, CACNA1A, CACNA1G, CACNA1I, CALCA, CALCRL, CALD1, CALHM6, CAMSAP2, CAPN2, CARD16, CARD6, CASP1, CASP12, CASP5, CASP7, CASZ1, CATSPERD, CAVIN1, CBLN3, CBR1, CBS, CBY3, CCDC181, CCDC39, CCDC50, CCDC87, CCDC89, CCDC9, CCDC92, CCL1, CCL13, CCL19, CCL2, CCL20, CCL22, CCL23, CCL24, CCL4, CCL4L1, CCL4L2, CCL5, CCL7, CCL8, CCM2L, CCNA1, CCND1, CCND2, CCND3, CCNG1, CCR1, CCR5, CCR7, CCRL2, CD109, CD163, CD163L1, CD180, CD207, CD226, CD244, CD274, CD276, CD300E, CD38, CD40, CD47, CD69, CD72, CD74, CD80, CD84, CD86, CD9, CDC42EP2, CDCA4, CDH1, CDHR5, CDK17, CDK18, CDKN1A, CDKN1C, CDKN2B, CEACAM1, CEACAM3, CEBPB, CEBPD, CEMIP, CENPP, CEP19, CES1, CETN3, CETP, CFAP263, CFAP46, CFAP54, CFAP69, CFAP73, CFAP91, CFB, CFH, CGAS, CH25H, CHAC1, CHAC2, CHI3L2, CHMP5, CHORDC1, CHRM5, CHRNA10, CHRNA6, CHRNB2, CHST7, CIMAP1B, CISH, CKB, CKS2, CLBA1, CLDN11, CLDN23, CLDND1, CLEC2B, CLEC2D, CLEC4D, CLEC4E, CLEC4F, CLEC5A, CLIC4, CLIC5, CLU, CMKLR1, CMPK2, CMTR1, CMYA5, CNGA1, CNN1, CNP, COA5, COBL, COL1A1, COL27A1, COL4A2, COL8A1, COMMD3, COPB2, CORIN, COXFA4L3, CPA6, CPEB3, CPNE7, CPT1A, CPT1B, CR1L, CRACDL, CREB3L3, CREBRF, CRIM1, CRLF2, CRP, CRTAM, CRY1, CRYBB3, CSF2RA, CSF3R, CSNK1G2, CSRNP1, CST6, CTCFL, CTRL, CTSL, CTSS, CTTNBP2NL, CTXN1, CX3CL1, CX3CR1, CXCL1, CXCL10, CXCL11, CXCL12, CXCL13, CXCL16, CXCL2, CXCL3, CXCL8, CXCL9, CXCR4, CXCR6, CYP19A1, CYP1A1, CYP1B1, CYP26A1, CYP27A1, CYP27B1, CYP2J2, CYP4F22, CYTH1, DACT3, DAGLA, DAPP1, DAXX, DBF4B, DCAF7, DCANP1, DCDC1, DCDC2B, DCK, DCP1A, DCSTAMP, DCUN1D3, DDIT4, DDO, DDX24, DDX3X, DDX3Y, DDX4, DDX60, DDX60L, DEFA1, DEFA3, DEFB1, DENND1B, DEPP1, DHDH, DHFR2, DHRS9, DHX58, DKK3, DLL1, DMD, DMXL2, DNAAF1, DNAH12, DNAJB4, DNAJB5, DNAJC1, DNAJC28, DNASE1L2, DOCK4, DPCD, DPYS, DPYSL3, DRAM1, DRAP1, DSE, DSG2, DSP, DTX3L, DUOX2, DUOXA2, DUSP16, DUSP19, DUSP2, DUSP28, DUSP5, DYNLL1, DYNLT1, DYNLT5, DYSF, DZIP1L, EBI3, ECEL1, EDEM1, EDN1, EDNRB, EFR3A, EGR1, EGR2, EHD4, EHF, EIF2AK2, EIF3L, ELAVL4, ELF1, ELFN1, ELL3, ELOVL7, EML1, EML4, EMP1, EMP2, ENDOD1, ENG, ENPP1, ENPP2, ENTPD7, EOLA1, EOMES, EPAS1, EPB41L3, EPC1, EPHB2, EPOP, EPSTI1, ERAP2, EREG, ERI2, ERICH3, ERLEC1, ERLIN1, ESM1, ESPL1, ESR1, ESR2, ETNK1, ETV3, ETV6, ETV7, EXOC3L1, EXOC4, EXOSC9, EXT1, F2RL2, FABP3, FABP5, FAM135B, FAM170B, FAM184A, FAM186B, FAM20A, FAM20C, FAM241A, FAM3B, FAM3C, FAM47E-STBD1, FAM53A, FAM8A1, FAM90A1, FAP, FAR1, FAS, FASLG, FBXO39, FBXO6, FCGR1A, FCGR2A, FCGR3A, FCGR3B, FCRL4, FEZ1, FFAR2, FFAR3, FGD2, FGL2, FICD, FILIP1L, FITM1, FKBP1B, FKBP5, FLT1, FMNL2, FN1, FNDC3B, FNDC4, FNDC7, FOS, FOSB, FOSL1, FOSL2, FOXC1, FPR1, FPR2, FPR3, FRMD3, FSCN1, FST, FTL, FUCA1, FUT4, FXYD6, FZD2, FZD5, G3BP1, G6PC1, GADD45B, GADD45G, GAK, GAL3ST1, GAL3ST4, GALM, GALNT2, GAPT, GAREM1, GARIN4, GART, GATA2, GBP1, GBP2, GBP3, GBP4, GBP5, GBP6, GBP7, GCA, GCH1, GCLC, GCLM, GCNA, GCNT1, GCNT2, GEM, GEMIN5, GEN1, GGT5, GIMAP1-GIMAP5, GIMAP2, GIMAP4, GIMAP5, GIMAP6, GIMAP7, GIMAP8, GIN1, GJA3, GJA4, GK, GLI3, GLIPR2, GLRX, GML, GMPR, GNB4, GNG4, GNMT, GNRH1, GOLPH3L, GOSR1, GPATCH11, GPBAR1, GPC2, GPD2, GPNMB, GPR137B, GPR15, GPR155, GPR157, GPR161, GPR171, GPR180, GPR31, GPR33, GPR35, GPR68, GPR84, GPX2, GRAMD1B, GRB10, GREM1, GRHL1, GRIN2C, GRIN3A, GSDMD, GTF2E1, GTF2IRD1, GTPBP1, GTPBP2, GUCY1A1, GZMB, H1-0, H1-2, H1-3, H1-4, H2AC18, H2AC19, H2AC20, H2AC21, H2AC6, H2BC12, H2BC18, H2BC21, H2BC5, H3-5, H3C4, H3C6, H4C14, H4C8, HAMP, HAPLN3, HASPIN, HAVCR1, HAVCR2, HCAR2, HCN3, HDX, HEATR9, HEG1, HELB, HELZ2, HERC5, HERC6, HES1, HES2, HES4, HESX1, HEXD, HEY1, HEY2, HIC1, HIP1, HIVEP1, HK2, HLA-A, HLA-B, HLA-C, HLA-DOB, HLA-DPA1, HLA-DQA1, HLA-DRA, HLA-E, HLA-F, HLA-G, HMOX1, HMSD, HOMER2, HOMEZ, HPS5, HPSE, HR, HRH1, HS3ST1, HS3ST3B1, HSD11B1, HSD17B14, HSD3B7, HSH2D, HSPA1A, HSPA1B, HSPA1L, HSPA4L, HSPA6, HSPH1, HTR1D, HTRA4, IARS1, ICAM1, ICAM2, ICAM3, ID1, IDO1, IDO2, IER2, IER3, IER5, IER5L, IFI16, IFI27, IFI27L2, IFI30, IFI35, IFI44, IFI44L, IFI6, IFIH1, IFIT1, IFIT1B, IFIT2, IFIT3, IFIT5, IFITM1, IFITM10, IFITM2, IFITM3, IFITM5, IFNAR1, IFNGR1, IFNLR1, IFRD1, IFT56, IFT74, IFT81, IGF2BP2, IGF2BP3, IGFBP2, IGFBP4, IGIP, IGSF1, IGSF3, IKBKE, IL10, IL12RB1, IL12RB2, IL13RA1, IL15, IL15RA, IL17RB, IL18, IL18BP, IL1A, IL1B, IL1R1, IL1R2, IL1RN, IL23A, IL27, IL36RN, IL3RA, IL4I1, IL6, IL6ST, IL7R, IL9R, IMPA2, INAVA, INHA, INHBA, INSIG1, IQGAP2, IRAK2, IRF1, IRF2, IRF2BPL, IRF3, IRF5, IRF7, IRF8, IRF9, IRGM, ISG15, ISG20, ISOC1, ITGA1, ITGA11, ITGAV, ITGB7, ITIH2, ITIH4, ITPRIPL2, JADE2, JAK2, JRKL, JUN, JUNB, JUP, KAT2B, KBTBD7, KBTBD8, KCNE2, KCNH4, KCNJ10, KCNJ11, KCNJ2, KCNN1, KCTD11, KCTD14, KCTD19, KCTD21, KDR, KEAP1, KHDC4, KIAA0040, KIAA0825, KIAA1217, KIAA1671, KIAA1958, KIF14, KIFBP, KIFC3, KIR2DL1, KIR2DL4, KIR2DL5A, KIR2DS5, KIR3DL1, KIR3DL3, KITLG, KLF10, KLHDC7B, KLHL31, KLHL34, KLHL41, KLK10, KLK8, KLK9, KMO, KPNA7, KPNB1, KPTN, KREMEN2, KRT1, KRT2, KRTAP16-1, KYNU, LACC1, LAD1, LAG3, LAIR2, LAMP3, LAMP5, LAP3, LARP4, LCN12, LCOR, LDHAL6A, LDHAL6B, LEPR, LGALS2, LGALS3, LGALS3BP, LGALS8, LGALS9, LGALS9B, LGALS9C, LGMN, LHFPL1, LHFPL2, LHX2, LIAT1, LIF, LIFR, LIG4, LILRA5, LILRB3, LILRB4, LIMS1, LIN37, LIPA, LIPG, LIPM, LMNB1, LMO2, LMTK3, LPAR1, LPAR6, LPGAT1, LPL, LPXN, LRATD2, LRG1, LRIF1, LRP12, LRRC2, LRRC3, LRRC32, LRRC3B, LRRCC1, LRRN3, LSS, LTF, LY6E, LYPD3, LYPLA1, LYSMD2, MAB21L2, MACC1, MAFB, MAFF, MAFK, MAMLD1, MAOA, MAP1LC3C, MAP3K14, MAP3K5, MAP3K8, MAP6, MAPK8IP2, MARCKS, MARCKSL1, MARVELD2, MASTL, MATCAP1, MAVS, MAX, MB21D2, MC5R, MCL1, MCOLN2, MCUB, MDK, ME1, ME3, MED12, MED18, MED20, MELTF, MEP1A, MET, METTL13, METTL18, MEX3B, MFSD12, MGAT5B, MGLL, MIA3, MICA, MICB, MID2, MIDN, MINPP1, MITF, MKX, MLKL, MMACHC, MMP13, MMP14, MMP19, MMP2, MMP7, MMP9, MN1, MNDA, MOAP1, MOB3C, MOCS3, MOSMO, MOV10, MOXD1, MPIG6B, MRC2, MREG, MRM1, MS4A12, MS4A4A, MS4A6A, MS4A7, MSC, MSMB, MSMO1, MSR1, MT1A, MT1F, MT1G, MT1H, MT1M, MT1X, MT2A, MTCP1, MTF1, MTHFD1L, MTHFD2L, MUC1, MVB12B, MX1, MX2, MXD1, MYBPC3, MYC, MYD88, MYO10, MYO1C, MYO1E, MYO1G, MYO5C, MYO6, MYOF, N4BP1, NAB2, NABP1, NAIP, NAMPT, NAPA, NBN, NCAM1, NCAPG, NCF1, NCOA3, NCOA7, NCR3LG1, NCS1, NDC80, NDN, NECTIN2, NEFH, NEMP1, NEURL3, NEXN, NFE2L3, NFIL3, NFIX, NFKB1, NFKB2, NFKBIA, NFKBID, NFKBIZ, NFS1, NFXL1, NIBAN1, NIPAL1, NIPAL4, NKAIN1, NKD1, NKD2, NKX3-1, NLRC5, NME8, NMI, NMRAL1, NOD1, NOD2, NOG, NOS2, NOTCH3, NPAS2, NPC2, NPM3, NPR1, NPR2, NPTX1, NQO1, NR4A1, NR4A2, NR4A3, NRARP, NRIP3, NRL, NRN1, NRP2, NSUN7, NT5C3A, NT5DC2, NTNG2, NTRK1, NUB1, NUDCD1, NUP160, NUP205, NUP43, NUP50, NUP62, NUPR1, NXPH4, OAS1, OAS2, OAS3, OASL, ODC1, OGFR, OLFM2, OLFML3, OLIG2, OLR1, OPRM1, OPTN, OR2B11, OR52K2, OR52N4, OR5K2, OSBPL5, OSBPL6, OSBPL9, OSGIN1, OSM, OSMR, OTOF, P2RX4, P2RX7, P2RY1, P2RY14, P2RY2, P2RY6, PABPC4, PADI2, PAK3, PALM2AKAP2, PAPOLG, PAQR8, PARP10, PARP11, PARP12, PARP14, PARP15, PARP9, PARPBP, PARS2, PATL2, PAX8, PAX9, PCBP3, PCDH11X, PCDH17, PDCD1LG2, PDCD4, PDE4B, PDE4DIP, PDE6H, PDE7B, PDGFA, PDGFB, PDGFC, PDGFRB, PDGFRL, PDK1, PDPN, PEA15, PEAK1, PEAK3, PELI1, PEX11A, PEX12, PFKFB3, PGAP1, PGBD1, PHACTR4, PHC3, PHF11, PHF23, PHLDA2, PHLDB1, PI3, PI4K2B, PIK3R3, PIM3, PIPOX, PIR, PIWIL4, PKD2L1, PKDCC, PKIB, PKLR, PKP2, PLA1A, PLA2G4A, PLA2G4C, PLA2G7, PLAAT2, PLAAT3, PLAAT4, PLAAT5, PLAC8, PLAT, PLAU, PLAUR, PLCB3, PLEK2, PLEKHA4, PLEKHF1, PLEKHG7, PLEKHH1, PLEKHN1, PLIN2, PLK2, PLK3, PLPPR4, PLSCR1, PLSCR2, PLSCR4, PMAIP1, PMEPA1, PML, PMM2, PMP22, PNP, PNPT1, PNRC1, POLN, POLR1G, POP1, PPARG, PPFIA4, PPIF, PPM1E, PPM1K, PPP1R10, PPP2R2A, PPP2R5C, PRAME, PRDM1, PRDM11, PRDM16, PREPL, PREX2, PRG4, PRICKLE1, PRKAG2, PRKAG3, PRKD2, PRLR, PROCR, PRR16, PRSS35, PSAT1, PSD3, PSEN2, PSMA6, PSMB10, PSMB11, PSMB8, PSMB9, PSME1, PSME2, PTGFRN, PTK2B, PTMA, PTPRD, PTPRN2, PTPRO, PTPRU, PUS1, PVRIG, PXDC1, PXK, PYCR1, PYHIN1, QNG1, RAB19, RAB24, RAB27A, RAB33A, RAB39A, RAB42, RABAC1, RABGAP1L, RAD9A, RADIL, RAI14, RALA, RALGDS, RAPGEF5, RAPH1, RASAL1, RASAL2, RASGEF1B, RASGRP3, RASL10A, RASL10B, RASSF4, RBCK1, RBKS, RBM11, RBM25, RBM43, RBMS2, RDH16, REC8, REEP3, RET, RETREG1, RFPL4A, RGL1, RGL4, RGS1, RGS13, RGS16, RGS20, RGS22, RHBDL3, RHOB, RHOF, RHPN1, RIF1, RIGI, RIMBP3, RIMOC1, RIMS3, RIN2, RIPK1, RIPK2, RIPK3, RMI1, RMI2, RNASE4, RNASE6, RNASEL, RND3, RNF114, RNF144B, RNF19B, RNF213, RNF222, RNF24, RNF34, RPL22, RPL41, RRBP1, RRH, RSAD2, RSPH9, RTCB, RTL5, RTN2, RTP4, RUBCN, RUFY4, RUMY1, RXFP1, S100A2, S100A8, S1PR3, SAA1, SACK1G, SAMD4A, SAMD9, SAMD9L, SAMHD1, SAMSN1, SASS6, SAT1, SCAMP5, SCAND3, SCARB2, SCG3, SCGB2A1, SCIMP, SCIN, SCLT1, SCN4B, SCN5A, SCO2, SDC2, SDC3, SDC4, SDS, SEC14L2, SEC14L3, SEC22B, SEC24D, SEC62, SECTM1, SELL, SEMA3B, SEMA4D, SEMA4G, SEMA6A, SEMA6B, SEMA6D, SENP8, SERINC2, SERPINB2, SERPINB7, SERPINB9, SERPINE1, SERPINF1, SERPING1, SERTAD1, SFT2D2, SGIP1, SGPP2, SHFL, SHISA5, SHOX2, SIAH3, SIGLEC1, SIK1, SIRPA, SIX4, SKIDA1, SKIL, SLAMF1, SLAMF7, SLAMF8, SLAMF9, SLC12A8, SLC15A3, SLC16A1, SLC16A13, SLC16A3, SLC16A4, SLC18B1, SLC1A1, SLC1A3, SLC1A4, SLC23A2, SLC23A3, SLC24A3, SLC25A19, SLC25A28, SLC25A30, SLC25A53, SLC27A2, SLC28A2, SLC2A14, SLC2A3, SLC2A5, SLC35A2, SLC35E4, SLC35F5, SLC37A2, SLC38A3, SLC38A5, SLC39A8, SLC40A1, SLC41A2, SLC43A2, SLC45A2, SLC52A1, SLC6A9, SLC7A1, SLC7A11, SLCO3A1, SLCO4A1, SLCO5A1, SLFN12, SLFN5, SLIT2, SMAD3, SMAD7, SMCHD1, SMIM15, SMN2, SMTNL1, SNAI1, SNN, SNX18, SNX24, SNX5, SOBP, SOCS1, SOCS2, SOCS6, SOD2, SOS1, SP100, SP110, SP140, SPAG6, SPATC1, SPATS2L, SPDYA, SPHK1, SPIN4, SPINK1, SPON1, SPP1, SPPL2A, SPSB1, SPTA1, SPTBN4, SPTLC2, SQLE, SRBD1, SRC, SRGAP2, SRGAP2B, SRRM3, SRXN1, SSB, SSBP3, SSTR2, SSTR3, ST3GAL4, ST3GAL5, ST3GAL6, ST6GALNAC1, ST8SIA4, STAP1, STARD4, STARD5, STAT1, STAT2, STAT3, STAT4, STEAP4, STIMATE, STING1, STRIP2, STUM, STX11, STX17, STX1A, SUCNR1, SULF2, SUN2, SUSD3, SVBP, SWAP70, SWT1, SYN1, SYNE2, SYNGR2, SYNJ1, SYNM, SYT17, SYTL2, TAF1A, TAFA2, TAFA3, TAGAP, TAGLN, TAMALIN, TANK, TAP1, TAP2, TAPBP, TAPBPL, TARS1, TAS2R14, TAS2R3, TAS2R4, TASL, TBC1D17, TBX1, TBX3, TCF4, TCF7L2, TCHH, TCIRG1, TCN2, TDRD6, TDRD7, TEAD1, TENT5A, TENT5B, TENT5C, TFEC, TFPI, TFRC, TGM1, TGM2, TGM5, THBD, THBS1, THNSL1, THTPA, TIFAB, TIMD4, TIMP1, TIMP3, TIMP4, TINAGL1, TIPE3, TJP1, TKTL1, TLCD1, TLK2, TLN2, TLR1, TLR2, TLR3, TLR7, TLX2, TM2D2, TM4SF1, TM4SF19, TMEM106A, TMEM123, TMEM140, TMEM171, TMEM177, TMEM178B, TMEM184A, TMEM186, TMEM187, TMEM217, TMEM229B, TMEM244, TMEM255A, TMEM266, TMEM268, TMEM41B, TMEM51, TMEM52B, TMEM54, TMEM60, TMEM62, TMEM63A, TMOD3, TMPRSS3, TNF, TNFAIP3, TNFAIP6, TNFRSF10A, TNFRSF11A, TNFRSF12A, TNFRSF18, TNFRSF25, TNFRSF4, TNFRSF9, TNFSF10, TNFSF13B, TNFSF14, TNFSF15, TNFSF18, TNFSF8, TNIK, TNIP3, TNK2, TNNI1, TNNT2, TNS1, TOR1AIP2, TOR1B, TOR3A, TPRA1, TPRG1, TRADD, TRAF1, TRAF5, TRAFD1, TRANK1, TREM2, TREX1, TRIB2, TRIB3, TRIM14, TRIM21, TRIM22, TRIM25, TRIM31, TRIM34, TRIM36, TRIM38, TRIM5, TRIM56, TRIM6, TRIM6-TRIM34, TRIM68, TRIM69, TRIP6, TRMT1L, TRMT5, TRNT1, TRPA1, TRPC3, TSACC, TTC21A, TTC39B, TTC7B, TUBB1, TUFT1, TXNDC17, TXNIP, TXNRD1, TYMP, TYRO3, UBA6, UBA7, UBD, UBE2L6, UBE2QL1, UBE2S, UBE2Z, UBFD1, UBQLNL, UBTD2, UCP3, UGDH, UGT1A1, UGT1A10, UGT1A3, UGT1A4, UGT1A5, UGT1A6, UGT1A7, UGT1A8, UGT1A9, ULK4, UNC93B1, UPB1, UPP2, USP18, USP25, USP37, USP44, UST, VAMP5, VASH1, VEGFA, VEGFC, VGF, VGLL2, VMO1, VMP1, VRK2, VWCE, WARS1, WDCP, WDFY1, WDR5B, WDR64, WHAMM, WHRN, WIPF1, WLS, WNT1, WNT10A, WNT5A, XAF1, XDH, XRN1, YAE1, YAP1, YBX3, YEATS2, YJEFN3, YPEL4, ZBED1, ZBED8, ZBED8L, ZBP1, ZBTB21, ZBTB42, ZBTB43, ZBTB46, ZBTB6, ZBTB9, ZC3H12A, ZC3H12C, ZC3HAV1, ZC3HAV1L, ZCCHC2, ZEB2, ZFHX2, ZFP3, ZFP36, ZFP37, ZFYVE16, ZFYVE26, ZFYVE27, ZG16B, ZKSCAN4, ZKSCAN7, ZMYND15, ZNF107, ZNF132, ZNF140, ZNF148, ZNF175, ZNF181, ZNF189, ZNF2, ZNF200, ZNF205, ZNF221, ZNF225, ZNF229, ZNF234, ZNF239, ZNF257, ZNF260, ZNF28, ZNF285, ZNF322, ZNF350, ZNF366, ZNF384, ZNF385B, ZNF419, ZNF436, ZNF441, ZNF470, ZNF485, ZNF501, ZNF540, ZNF541, ZNF543, ZNF547, ZNF572, ZNF583, ZNF594, ZNF610, ZNF613, ZNF616, ZNF618, ZNF620, ZNF684, ZNF691, ZNF696, ZNF701, ZNF704, ZNF772, ZNF780A, ZNF780B, ZNF816, ZNF829, ZNF835, ZNF844, ZNF850, ZNF879, ZNFX1, ZNG1B, ZNG1E, ZNG1F, ZNRF2, ZSCAN20, ZSCAN22, ZSWIM3, ZSWIM4, ZUP1
Column: elife-39823-fig1-data2.xlsx-sgRNAs-gene
Caption: 8 sgRNA sequences from existing human whole-genome CRISPR/Cas9 libraries (Figure 1—figure supplement 1B and **Figure 1—source data 2**)  PIKAHIV sgRNA sequences.id.gene. guide

Genes (1872): A2M, A4GALT, AARS1, ABCA6, ABCA7, ABCB1, ABCD1, ABCG2, ABL2, ABLIM3, ABTB2, ACAP1, ACE, ACHE, ACOD1, ACOT13, ACOT9, ACSL1, ACSL4, ACSM5, ACTL10, ACVR2A, ADA, ADAM28, ADAMDEC1, ADAMTS14, ADAMTS6, ADAMTS7, ADAP2, ADAR, ADARB2, ADGRB1, ADGRE1, ADGRG6, ADM, ADM2, ADORA2A, ADORA3, ADPRH, ADPRM, AEN, AFG2A, AGRN, AGT, AGXT, AHNAK2, AHRR, AIDA, AIM2, AK4, AKAP12, AKAP3, AKAP7, AKAP8, AKT1S1, AKT3, ALAS1, ALCAM, ALDH1A1, ALDH1A2, ALDH1B1, ALDH1L2, ALDOB, ALX1, ALYREF, AMACR, AMOTL2, AMPD3, AMPH, AMZ1, ANGPTL1, ANGPTL6, ANK3, ANKEF1, ANKFY1, ANKRD1, ANKRD22, ANKRD33B, ANKRD66, ANKS1B, ANO5, ANOS1, ANP32B, ANXA10, ANXA2R, AOC2, AP1S3, APOBEC1, APOBEC3A, APOBEC3A_B, APOBEC3B, APOBEC3C, APOBEC3D, APOBEC3F, APOBEC3G, APOBEC3H, APOC2, APOD, APOE, APOF, APOL1, APOL2, APOL3, APOL4, APOL6, AQP9, ARG1, ARG2, ARHGAP25, ARHGAP27, ARHGAP31, ARHGEF26, ARHGEF3, ARID5A, ARL5B, ARMC9, ARMCX3, ARNT2, ARRDC3, ARSB, ASB2, ASCC3, ASCL2, ASIP, ASPA, ASPHD2, ATCAY, ATF3, ATF5, ATL1, ATL3, ATP10A, ATP10B, ATP10D, ATP13A3, ATP1B1, ATP6V0A1, ATP6V0D2, ATP7A, ATP8B4, AURKB, AXL, AZI2, B2M, B3GALT2, B3GALT4, B3GAT2, B3GNT5, B4GALT5, BAG1, BARD1, BATF, BATF2, BATF3, BAZ1A, BBS10, BBS12, BCAR3, BCAS4, BCL2L14, BCL3, BEST1, BEST4, BET1, BHLHE40, BIRC3, BLMH, BLNK, BLOC1S2, BLVRA, BLZF1, BMAL1, BMAL2, BNIP5, BRCA2, BRIP1, BRSK1, BST2, BTBD19, BTC, BTN3A1, BTN3A2, BTN3A3, BUB1, C11orf68, C12orf60, C14orf119, C17orf67, C18orf54, C19orf38, C1GALT1, C1QA, C1QB, C1QC, C1QTNF1, C1S, C1orf122, C1orf74, C2, C21orf91, C22orf42, C2orf42, C2orf66, C3, C3AR1, C4orf33, C5, C5orf34, C5orf58, C6orf62, CA13, CA2, CABLES1, CABP4, CACNA1A, CACNA1G, CACNA1I, CALCA, CALCRL, CALD1, CALHM6, CAMSAP2, CAPN2, CARD16, CARD6, CASP1, CASP12, CASP5, CASP7, CASZ1, CATSPERD, CAVIN1, CBLN3, CBR1, CBS, CBY3, CCDC181, CCDC39, CCDC50, CCDC87, CCDC89, CCDC9, CCDC92, CCL1, CCL13, CCL19, CCL2, CCL20, CCL22, CCL23, CCL24, CCL4, CCL4L1, CCL4L2, CCL5, CCL7, CCL8, CCM2L, CCNA1, CCND1, CCND2, CCND3, CCNG1, CCR1, CCR5, CCR7, CCRL2, CD109, CD163, CD163L1, CD180, CD207, CD226, CD244, CD274, CD276, CD300E, CD38, CD40, CD47, CD69, CD72, CD74, CD80, CD84, CD86, CD9, CDC42EP2, CDCA4, CDH1, CDHR5, CDK17, CDK18, CDKN1A, CDKN1C, CDKN2B, CEACAM1, CEACAM3, CEBPB, CEBPD, CEMIP, CENPP, CEP19, CES1, CETN3, CETP, CFAP263, CFAP46, CFAP54, CFAP69, CFAP73, CFAP91, CFB, CFH, CGAS, CH25H, CHAC1, CHAC2, CHI3L2, CHMP5, CHORDC1, CHRM5, CHRNA10, CHRNA6, CHRNB2, CHST7, CIMAP1B, CISH, CKB, CKS2, CLBA1, CLDN11, CLDN23, CLDND1, CLEC2B, CLEC2D, CLEC4D, CLEC4E, CLEC4F, CLEC5A, CLIC4, CLIC5, CLU, CMKLR1, CMPK2, CMTR1, CMYA5, CNGA1, CNN1, CNP, COA5, COBL, COL1A1, COL27A1, COL4A2, COL8A1, COMMD3, COPB2, CORIN, COXFA4L3, CPA6, CPEB3, CPNE7, CPT1A, CPT1B, CR1L, CRACDL, CREB3L3, CREBRF, CRIM1, CRP, CRTAM, CRY1, CRYBB3, CSF3R, CSNK1G2, CSRNP1, CST6, CTCFL, CTRL, CTSL, CTSS, CTTNBP2NL, CTXN1, CX3CL1, CX3CR1, CXCL1, CXCL10, CXCL11, CXCL12, CXCL13, CXCL16, CXCL2, CXCL3, CXCL8, CXCL9, CXCR4, CXCR6, CYP19A1, CYP1A1, CYP1B1, CYP26A1, CYP27A1, CYP27B1, CYP2J2, CYP4F22, CYTH1, DACT3, DAGLA, DAPP1, DAXX, DBF4B, DCAF7, DCANP1, DCDC1, DCDC2B, DCK, DCP1A, DCSTAMP, DCUN1D3, DDIT4, DDO, DDX24, DDX3X, DDX3Y, DDX4, DDX60, DDX60L, DEFA1, DEFA3, DEFB1, DENND1B, DEPP1, DHDH, DHFR2, DHRS9, DHX58, DKK3, DLL1, DMD, DMXL2, DNAAF1, DNAH12, DNAJB4, DNAJB5, DNAJC1, DNAJC28, DNASE1L2, DOCK4, DPCD, DPYS, DPYSL3, DRAM1, DRAP1, DSE, DSG2, DSP, DTX3L, DUOX2, DUOXA2, DUSP16, DUSP19, DUSP2, DUSP28, DUSP5, DYNLL1, DYNLT1, DYNLT5, DYSF, DZIP1L, EBI3, ECEL1, EDEM1, EDN1, EDNRB, EFR3A, EGR1, EGR2, EHD4, EHF, EIF2AK2, EIF3L, ELAVL4, ELF1, ELFN1, ELL3, ELOVL7, EML1, EML4, EMP1, EMP2, ENDOD1, ENG, ENPP1, ENPP2, ENTPD7, EOLA1, EOMES, EPAS1, EPB41L3, EPC1, EPHB2, EPOP, EPSTI1, ERAP2, EREG, ERI2, ERICH3, ERLEC1, ERLIN1, ESM1, ESPL1, ESR1, ESR2, ETNK1, ETV3, ETV6, ETV7, EXOC3L1, EXOC4, EXOSC9, EXT1, F2RL2, FABP3, FABP5, FAM135B, FAM170B, FAM184A, FAM186B, FAM20A, FAM20C, FAM241A, FAM3B, FAM3C, FAM47E-STBD1, FAM53A, FAM8A1, FAM90A1, FAP, FAR1, FAS, FASLG, FBXO39, FBXO6, FCGR1A, FCGR2A, FCGR3A, FCGR3B, FCRL4, FEZ1, FFAR2, FFAR3, FGD2, FGL2, FICD, FILIP1L, FITM1, FKBP1B, FKBP5, FLT1, FMNL2, FN1, FNDC3B, FNDC4, FNDC7, FOS, FOSB, FOSL1, FOSL2, FOXC1, FPR1, FPR2, FPR3, FRMD3, FSCN1, FST, FTL, FUCA1, FUT4, FXYD6, FZD2, FZD5, G3BP1, G6PC1, GADD45B, GADD45G, GAK, GAL3ST1, GAL3ST4, GALM, GALNT2, GAPT, GAREM1, GARIN4, GART, GATA2, GBP1, GBP2, GBP3, GBP4, GBP5, GBP6, GBP7, GCA, GCH1, GCLC, GCLM, GCNA, GCNT1, GCNT2, GEM, GEMIN5, GEN1, GGT5, GIMAP1-GIMAP5, GIMAP2, GIMAP4, GIMAP5, GIMAP6, GIMAP7, GIMAP8, GIN1, GJA3, GJA4, GK, GLI3, GLIPR2, GLRX, GML, GMPR, GNB4, GNG4, GNMT, GNRH1, GOLPH3L, GOSR1, GPATCH11, GPBAR1, GPC2, GPD2, GPNMB, GPR137B, GPR15, GPR155, GPR157, GPR161, GPR171, GPR180, GPR31, GPR33, GPR35, GPR68, GPR84, GPX2, GRAMD1B, GRB10, GREM1, GRHL1, GRIN2C, GRIN3A, GSDMD, GTF2E1, GTF2IRD1, GTPBP1, GTPBP2, GUCY1A1, GZMB, H1-0, H1-2, H1-3, H1-4, H2AC18, H2AC19, H2AC20, H2AC21, H2AC6, H2BC12, H2BC18, H2BC21, H2BC5, H3-5, H3C4, H3C6, H4C14, H4C8, HAMP, HAPLN3, HASPIN, HAVCR1, HAVCR2, HCAR2, HCN3, HDX, HEATR9, HEG1, HELB, HELZ2, HERC5, HERC6, HES1, HES2, HES4, HESX1, HEXD, HEY1, HEY2, HIC1, HIP1, HIVEP1, HK2, HLA-A, HLA-B, HLA-C, HLA-DOB, HLA-DPA1, HLA-DQA1, HLA-DRA, HLA-E, HLA-F, HLA-G, HMOX1, HMSD, HOMER2, HOMEZ, HPS5, HPSE, HR, HRH1, HS3ST1, HS3ST3B1, HSD11B1, HSD17B14, HSD3B7, HSH2D, HSPA1A, HSPA1B, HSPA1L, HSPA4L, HSPA6, HSPH1, HTR1D, HTRA4, IARS1, ICAM1, ICAM2, ICAM3, ID1, IDO1, IDO2, IER2, IER3, IER5, IER5L, IFI16, IFI27, IFI27L2, IFI30, IFI35, IFI44, IFI44L, IFI6, IFIH1, IFIT1, IFIT1B, IFIT2, IFIT3, IFIT5, IFITM1, IFITM10, IFITM2, IFITM3, IFITM5, IFNAR1, IFNGR1, IFNLR1, IFRD1, IFT56, IFT74, IFT81, IGF2BP2, IGF2BP3, IGFBP2, IGFBP4, IGIP, IGSF1, IGSF3, IKBKE, IL10, IL12RB1, IL12RB2, IL13RA1, IL15, IL15RA, IL17RB, IL18, IL18BP, IL1A, IL1B, IL1R1, IL1R2, IL1RN, IL23A, IL27, IL36RN, IL4I1, IL6, IL6ST, IL7R, IMPA2, INAVA, INHA, INHBA, INSIG1, IQGAP2, IRAK2, IRF1, IRF2, IRF2BPL, IRF3, IRF5, IRF7, IRF8, IRF9, IRGM, ISG15, ISG20, ISOC1, ITGA1, ITGA11, ITGAV, ITGB7, ITIH2, ITIH4, ITPRIPL2, JADE2, JAK2, JRKL, JUN, JUNB, JUP, KAT2B, KBTBD7, KBTBD8, KCNE2, KCNH4, KCNJ10, KCNJ11, KCNJ2, KCNN1, KCTD11, KCTD14, KCTD19, KCTD21, KDR, KEAP1, KHDC4, KIAA0040, KIAA0825, KIAA1217, KIAA1671, KIAA1958, KIF14, KIFBP, KIFC3, KIR2DL1, KIR2DL4, KIR2DL5A, KIR2DS5, KIR3DL1, KIR3DL3, KITLG, KLF10, KLHDC7B, KLHL31, KLHL34, KLHL41, KLK10, KLK8, KLK9, KMO, KPNA7, KPNB1, KPTN, KREMEN2, KRT1, KRT2, KRTAP16-1, KYNU, LACC1, LAD1, LAG3, LAIR2, LAMP3, LAMP5, LAP3, LARP4, LCN12, LCOR, LDHAL6A, LDHAL6B, LEPR, LGALS2, LGALS3, LGALS3BP, LGALS8, LGALS9, LGALS9B, LGALS9C, LGMN, LHFPL1, LHFPL2, LHX2, LIAT1, LIF, LIFR, LIG4, LILRA5, LILRB3, LILRB4, LIMS1, LIN37, LIPA, LIPG, LIPM, LMNB1, LMO2, LMTK3, LPAR1, LPAR6, LPGAT1, LPL, LPXN, LRATD2, LRG1, LRIF1, LRP12, LRRC2, LRRC3, LRRC32, LRRC3B, LRRCC1, LRRN3, LSS, LTF, LY6E, LYPD3, LYPLA1, LYSMD2, MAB21L2, MACC1, MAFB, MAFF, MAFK, MAMLD1, MAOA, MAP1LC3C, MAP3K14, MAP3K5, MAP3K8, MAP6, MAPK8IP2, MARCKS, MARCKSL1, MARVELD2, MASTL, MATCAP1, MAVS, MAX, MB21D2, MC5R, MCL1, MCOLN2, MCUB, MDK, ME1, ME3, MED12, MED18, MED20, MELTF, MEP1A, MET, METTL13, METTL18, MEX3B, MFSD12, MGAT5B, MGLL, MIA3, MICA, MICB, MID2, MIDN, MINPP1, MITF, MKX, MLKL, MMACHC, MMP13, MMP14, MMP19, MMP2, MMP7, MMP9, MN1, MNDA, MOAP1, MOB3C, MOCS3, MOSMO, MOV10, MOXD1, MPIG6B, MRC2, MREG, MRM1, MS4A12, MS4A4A, MS4A6A, MS4A7, MSC, MSMB, MSMO1, MSR1, MT1A, MT1F, MT1G, MT1H, MT1M, MT1X, MT2A, MTCP1, MTF1, MTHFD1L, MTHFD2L, MUC1, MVB12B, MX1, MX2, MXD1, MYBPC3, MYC, MYD88, MYO10, MYO1C, MYO1E, MYO1G, MYO5C, MYO6, MYOF, N4BP1, NAB2, NABP1, NAIP, NAMPT, NAPA, NBN, NCAM1, NCAPG, NCF1, NCOA3, NCOA7, NCR3LG1, NCS1, NDC80, NDN, NECTIN2, NEFH, NEMP1, NEURL3, NEXN, NFE2L3, NFIL3, NFIX, NFKB1, NFKB2, NFKBIA, NFKBID, NFKBIZ, NFS1, NFXL1, NIBAN1, NIPAL1, NIPAL4, NKAIN1, NKD1, NKD2, NKX3-1, NLRC5, NME8, NMI, NMRAL1, NOD1, NOD2, NOG, NOS2, NOTCH3, NPAS2, NPC2, NPIPB8, NPM3, NPR1, NPR2, NPTX1, NQO1, NR4A1, NR4A2, NR4A3, NRARP, NRIP3, NRL, NRN1, NRP2, NSUN7, NT5C3A, NT5DC2, NTNG2, NTRK1, NUB1, NUDCD1, NUP160, NUP205, NUP43, NUP50, NUP62, NUPR1, NXPH4, OAS1, OAS2, OAS3, OASL, ODC1, OGFR, OLFM2, OLFML3, OLIG2, OLR1, OPRM1, OPTN, OR2B11, OR52K2, OR52N4, OR5K2, OSBPL5, OSBPL6, OSBPL9, OSGIN1, OSM, OSMR, OTOF, P2RX4, P2RX7, P2RY1, P2RY14, P2RY2, P2RY6, PABPC4, PADI2, PAK3, PALM2AKAP2, PAPOLG, PAQR8, PARP10, PARP11, PARP12, PARP14, PARP15, PARP9, PARPBP, PARS2, PATL2, PAX8, PAX9, PCBP3, PCDH11X, PCDH17, PDCD1LG2, PDCD4, PDE4B, PDE4DIP, PDE6H, PDE7B, PDGFA, PDGFB, PDGFC, PDGFRB, PDGFRL, PDK1, PDPN, PEA15, PEAK1, PEAK3, PELI1, PEX11A, PEX12, PFKFB3, PGAP1, PGBD1, PHACTR4, PHC3, PHF11, PHF23, PHLDA2, PHLDB1, PI3, PI4K2B, PIK3R3, PIM3, PIPOX, PIR, PIWIL4, PKD2L1, PKDCC, PKIB, PKLR, PKP2, PLA1A, PLA2G4A, PLA2G4C, PLA2G7, PLAAT2, PLAAT3, PLAAT4, PLAAT5, PLAC8, PLAT, PLAU, PLAUR, PLCB3, PLEK2, PLEKHA4, PLEKHF1, PLEKHG7, PLEKHH1, PLEKHN1, PLIN2, PLK2, PLK3, PLPPR4, PLSCR1, PLSCR2, PLSCR4, PMAIP1, PMEPA1, PML, PMM2, PMP22, PNP, PNPT1, PNRC1, POLN, POLR1G, POP1, PPARG, PPFIA4, PPIF, PPM1E, PPM1K, PPP1R10, PPP2R2A, PPP2R5C, PRAME, PRDM1, PRDM16, PREPL, PREX2, PRG4, PRICKLE1, PRKAG2, PRKAG3, PRKD2, PRLR, PROCR, PRR16, PRSS35, PSAT1, PSD3, PSEN2, PSMA6, PSMB10, PSMB11, PSMB8, PSMB9, PSME1, PSME2, PTGFRN, PTK2B, PTMA, PTPRD, PTPRN2, PTPRO, PTPRU, PUS1, PVRIG, PXDC1, PXK, PYCR1, PYHIN1, QNG1, RAB19, RAB24, RAB27A, RAB33A, RAB39A, RAB42, RABAC1, RABGAP1L, RAD9A, RADIL, RAI14, RALA, RALGDS, RAPGEF5, RAPH1, RASAL1, RASAL2, RASGEF1B, RASGRP3, RASL10A, RASL10B, RASSF4, RBCK1, RBKS, RBM11, RBM25, RBM43, RBMS2, RDH16, REC8, REEP3, RET, RETREG1, RFPL4A, RGL1, RGL4, RGS1, RGS13, RGS16, RGS20, RGS22, RHBDL3, RHOB, RHOF, RHPN1, RIF1, RIGI, RIMBP3, RIMOC1, RIMS3, RIN2, RIPK1, RIPK2, RIPK3, RMI1, RMI2, RNASE4, RNASE6, RNASEL, RND3, RNF114, RNF144B, RNF19B, RNF213, RNF222, RNF24, RNF34, RPL22, RPL41, RRBP1, RRH, RSAD2, RSPH9, RTCB, RTL5, RTN2, RTP4, RUBCN, RUFY4, RUMY1, RXFP1, S100A2, S100A8, S1PR3, SAA1, SACK1G, SAMD4A, SAMD9, SAMD9L, SAMHD1, SAMSN1, SASS6, SAT1, SCAMP5, SCAND3, SCARB2, SCG3, SCGB2A1, SCIMP, SCIN, SCLT1, SCN4B, SCN5A, SCO2, SDC2, SDC3, SDC4, SDS, SEC14L2, SEC14L3, SEC22B, SEC24D, SEC62, SECTM1, SELL, SEMA3B, SEMA4D, SEMA4G, SEMA6A, SEMA6B, SEMA6D, SENP8, SERINC2, SERPINB2, SERPINB7, SERPINB9, SERPINE1, SERPINF1, SERPING1, SERTAD1, SFT2D2, SGIP1, SGPP2, SHFL, SHISA5, SHOX2, SIAH3, SIGLEC1, SIK1, SIRPA, SIX4, SKIDA1, SKIL, SLAMF1, SLAMF7, SLAMF8, SLAMF9, SLC12A8, SLC15A3, SLC16A1, SLC16A13, SLC16A3, SLC16A4, SLC18B1, SLC1A1, SLC1A3, SLC1A4, SLC23A2, SLC23A3, SLC24A3, SLC25A19, SLC25A28, SLC25A30, SLC25A53, SLC27A2, SLC28A2, SLC2A14, SLC2A3, SLC2A5, SLC35A2, SLC35E4, SLC35F5, SLC37A2, SLC38A3, SLC38A5, SLC39A8, SLC40A1, SLC41A2, SLC43A2, SLC45A2, SLC52A1, SLC6A9, SLC7A1, SLC7A11, SLCO3A1, SLCO4A1, SLCO5A1, SLFN12, SLFN5, SLIT2, SMAD3, SMAD7, SMCHD1, SMIM15, SMN2, SMTNL1, SNAI1, SNN, SNX18, SNX24, SNX5, SOBP, SOCS1, SOCS2, SOCS6, SOD2, SOS1, SP100, SP110, SP140, SPAG6, SPATC1, SPATS2L, SPDYA, SPHK1, SPIN4, SPINK1, SPON1, SPP1, SPPL2A, SPSB1, SPTA1, SPTBN4, SPTLC2, SQLE, SRBD1, SRC, SRGAP2, SRGAP2B, SRRM3, SRXN1, SSB, SSBP3, SSTR2, SSTR3, ST3GAL4, ST3GAL5, ST3GAL6, ST6GALNAC1, ST8SIA4, STAP1, STARD4, STARD5, STAT1, STAT2, STAT3, STAT4, STEAP4, STIMATE, STING1, STRIP2, STUM, STX11, STX17, STX1A, SUCNR1, SULF2, SUN2, SUSD3, SVBP, SWAP70, SWT1, SYN1, SYNE2, SYNGR2, SYNJ1, SYNM, SYT17, SYTL2, TAF1A, TAFA2, TAFA3, TAGAP, TAGLN, TAMALIN, TANK, TAP1, TAP2, TAPBP, TAPBPL, TARS1, TAS2R14, TAS2R3, TAS2R4, TASL, TBC1D17, TBX1, TBX3, TCF4, TCF7L2, TCHH, TCIRG1, TCN2, TDRD6, TDRD7, TEAD1, TENT5A, TENT5B, TENT5C, TFEC, TFPI, TFRC, TGM1, TGM2, TGM5, THBD, THBS1, THNSL1, THTPA, TIFAB, TIMD4, TIMP1, TIMP3, TIMP4, TINAGL1, TIPE3, TJP1, TKTL1, TLCD1, TLK2, TLN2, TLR1, TLR2, TLR3, TLR7, TLX2, TM2D2, TM4SF1, TM4SF19, TMEM106A, TMEM123, TMEM140, TMEM171, TMEM177, TMEM178B, TMEM184A, TMEM186, TMEM187, TMEM217, TMEM229B, TMEM244, TMEM255A, TMEM266, TMEM268, TMEM41B, TMEM51, TMEM52B, TMEM54, TMEM60, TMEM62, TMEM63A, TMOD3, TMPRSS3, TNF, TNFAIP3, TNFAIP6, TNFRSF10A, TNFRSF11A, TNFRSF12A, TNFRSF18, TNFRSF25, TNFRSF4, TNFRSF9, TNFSF10, TNFSF13B, TNFSF14, TNFSF15, TNFSF18, TNFSF8, TNIK, TNIP3, TNK2, TNNI1, TNNT2, TNS1, TOR1AIP2, TOR1B, TOR3A, TPRA1, TPRG1, TRADD, TRAF1, TRAF5, TRAFD1, TRANK1, TREM2, TREX1, TRIB2, TRIB3, TRIM14, TRIM21, TRIM22, TRIM25, TRIM31, TRIM34, TRIM36, TRIM38, TRIM5, TRIM56, TRIM6, TRIM6-TRIM34, TRIM68, TRIM69, TRIP6, TRMT1L, TRMT5, TRNT1, TRPA1, TRPC3, TSACC, TTC21A, TTC39B, TTC7B, TUBB1, TUFT1, TXNDC17, TXNIP, TXNRD1, TYMP, TYRO3, UBA6, UBA7, UBD, UBE2L6, UBE2QL1, UBE2S, UBE2Z, UBFD1, UBQLNL, UBTD2, UCP3, UGDH, UGT1A1, UGT1A10, UGT1A3, UGT1A4, UGT1A5, UGT1A6, UGT1A7, UGT1A8, UGT1A9, ULK4, UNC93B1, UPB1, UPP2, USP18, USP25, USP37, USP44, UST, VAMP5, VASH1, VEGFA, VEGFC, VGF, VGLL2, VMO1, VMP1, VRK2, VWCE, WARS1, WDCP, WDFY1, WDR5B, WDR64, WHAMM, WHRN, WIPF1, WLS, WNT1, WNT10A, WNT5A, XAF1, XDH, XRN1, YAE1, YAP1, YBX3, YEATS2, YJEFN3, YPEL4, ZBED8, ZBED8L, ZBP1, ZBTB21, ZBTB42, ZBTB43, ZBTB46, ZBTB6, ZBTB9, ZC3H12A, ZC3H12C, ZC3HAV1, ZC3HAV1L, ZCCHC2, ZEB2, ZFHX2, ZFP3, ZFP36, ZFP37, ZFYVE16, ZFYVE26, ZFYVE27, ZG16B, ZKSCAN4, ZKSCAN7, ZMYND15, ZNF107, ZNF132, ZNF140, ZNF148, ZNF175, ZNF181, ZNF189, ZNF2, ZNF200, ZNF205, ZNF221, ZNF225, ZNF229, ZNF234, ZNF239, ZNF257, ZNF260, ZNF28, ZNF285, ZNF322, ZNF350, ZNF366, ZNF384, ZNF385B, ZNF419, ZNF436, ZNF441, ZNF470, ZNF485, ZNF501, ZNF540, ZNF541, ZNF543, ZNF547, ZNF572, ZNF583, ZNF594, ZNF610, ZNF613, ZNF616, ZNF618, ZNF620, ZNF684, ZNF691, ZNF696, ZNF701, ZNF704, ZNF772, ZNF780A, ZNF780B, ZNF816, ZNF829, ZNF835, ZNF844, ZNF850, ZNF879, ZNFX1, ZNG1B, ZNG1E, ZNG1F, ZNRF2, ZSCAN20, ZSCAN22, ZSWIM3, ZSWIM4, ZUP1
Column: elife-39823-fig1-data1.xlsx-ISGs-Gene_Symbol
Caption: macrophages (MDMs), monocytes and the THP-1 monocytic cell line (Figure 1—figure supplement 1A and **Figure 1—source data 1**)  PIKAHIV source ISGs.Gene Symbol. Ensembl Gene ID. Gene Synonyms. Gene Info

Paper: PMC6286125 (part 1 of 2)
